Paper: PMC10203136
Gene lists read by software from the paper's tables and supplementary files (Rummagene). Names were converted to human gene symbols, whatever the organism studied; row order is not kept.

Column: 41598_2023_35502_MOESM1_ESM.xlsx-Sheet1-Supplementary_table_1_Data_from_Ensembl_indicates_the_gene_expression_correlated_with_rs6586163
Caption: Supplementary Tables
Genes (20): STAMBPL1 SLC16A12 KIF20B IFIT1 LIPK PANK1 LIPA IFIT1B FAS ACTA2 LIPN ANKRD22 LIPJ IFIT2 LIPM RNLS IFIT5 CH25H IFIT3 LIPF
